Paper: PMC4255314
Gene lists read by software from the paper's tables and supplementary files (Rummagene). Names were converted to human gene symbols, whatever the organism studied; row order is not kept.

Column: ijc0135-0319-sd5.docx-0-Gene_symbol
Caption: Supporting Information
Genes (35): BAG4, RRH, EPYC, ZNF350, AFP, INPP4B, ZNF57, SIGLEC5, CERS3, ATG2B, KCTD6, ACYP2, TCIM, PELI1, LILRA3, SIAH2, DENND4C, GSTM1, NCBP3, MCMDC2, PSG4, AIFM3, RIMBP2, FGF4, GSTT1, ZFPL1, ATP6V0A1, GNAS, ADH1A, NPVF, MTHFD2, IL31RA, TMPRSS11D, LYLDT1, MRAP

Column: ijc0135-0319.nxml--Unnamed_3; ijc0135-0319.nxml--Unnamed_1
Caption: and pulmonary emphysema in the adjacent lung tissue in the validation cohort, respectively (Table **4**)  Correlation between DNA methylation levels of hallmark genes for Clusters I, II and III and the clinicopathological parameters in the validation cohortGene symbolEmphysematic changeG2-3PCSK6IGSF21SSH3IRX2ADORA2A,CYTSADISP1NUPR1GBX2PRKAR2BSFRP1PRXHCN4NEUROG1TNFSF18ZNF577CRMP1CDH9IGFBP3BRD4TMEM179MMP14PDE10ALYPD6PHKG1SPARCL1SSTR5CD59GSX1RGS5ZNF454MSX2HOXD8IL2RACD53CEBPEU2AF1L4EDARADDFAM113BC17orf62ADAEVI2BCD79B
Genes (41): CEBPE, SSH3, RGS5, MMP14, LYPD6, EVI2B, TMEM179, BRD4, DISP1, TNFSF18, CRMP1, PDE10A, NEUROG1, SSTR5, ZNF577, CD59, CD79B, HOXD8, EDARADD, GBX2, IGSF21, PRX, IGFBP3, SPARCL1, MSX2, SFRP1, PRKAR2B, IL2RA, PHKG1, ZNF454, PCSK6, CYBC1, CD53, ADA, U2AF1L4, HCN4, IRX2, CDH9, GSX1, NUPR1, PCED1B
